Source: Rummagene, which extracts columns of genes from supplementary tables. Genes are given as human symbols even where the study used another organism, and not in the table's order.

Genes (6): TLR1 TLR2 TLR3 TLR4 TLR6 TLR7
Column: ijms-23-08606.nxml--Toll-Like_Receptor
Caption: response to SARS-CoV-2, and abnormalities in the TLR7 gene correlate with severe COVID-19 [27,30]. **Table 2**  TLR detection of SARS-CoV-2TLR1TLR2TLR3TLR4TLR6TLR7

Paper: PMC9369212
